Paper: PMC10313119
Gene lists read by software from the paper's tables and supplementary files (Rummagene). Names were converted to human gene symbols, whatever the organism studied; row order is not kept.

Column: DataSheet_3.xlsx-Supplementary_Data_3-Supplementary_Data_3_MS_quantification_of_differentially_expressed_proteins_in_tumour_versus_non-tumour_tissue_samples
Caption: Click here for additional data file
Genes (1755): SH3BP1, DPY19L1, ADA, EIF3M, GOLT1B, RRBP1, HYOU1, RCN1, DOCK2, OSBPL8, CALCRL, UBR4, ANK3, CD55, CDH13, SPTLC1, FXR1, EIF2AK2, RPS4X, SMC4, PFDN5, MFAP5, HNRNPAB, NQO1, APOBEC3C, COG4, RPL11, ICAM3, TM9SF4, LAMA4, ANP32B, RPS3, PDXDC1, NUDT21, ARHGAP45, LMOD1, LRBA, CAT, OLFML1, RNMT, RPL30, PABPC1, SYVN1, OSTC, LARS1, AIMP1, ACP5, HSPA2, RANBP1, DEK, NPL, ATG7, TPT1, ZFR, FGR, SRSF6, ELMO2, SF3A2, STRBP, NOP56, APOA2, SEPTIN10, MSH2, TNPO3, EFEMP2, NRDC, SF3B5, COL8A1, LIMS2, OAT, EMG1, CD151, PDIA4, MAPK3, CSNK1A1, AKAP12, LAMC1, FUBP3, NUP98, WDR82, PARVB, EHD4, CACYBP, ASL, MRE11, CFD, LAMA5, OLA1, COPZ1, COPG1, NDUFB9, ATAD3A, EIF4G1, STAT1, WNT11, PPP4R3A, TJP1, RAB25, NT5C3A, PSMG1, ENPEP, CTPS1, PSMA1, CA1, POFUT1, MAOA, CMAS, NIT2, NUP93, ARF5, NELFB, CLU, HBA1, IDH2, HSPA5, CRYL1, RPL37A, MMP2, CLDN18, CHMP2A, MYH14, UTS2, PSPC1, UPF1, PGLYRP2, ERBIN, BDH2, SSB, SCEL, GSTT1, GMPPA, EHD2, NPM1, ECPAS, HDLBP, RETREG3, DNAAF5, SLPI, RPL22, DARS2, RHEB, QDPR, ADD3, TBXAS1, LMNB1, LMF2, SBSPON, CYP1B1, IKBIP, VPS16, MYO1F, DNAJC8, MRPL19, DKK2, PDCD4, ACAP1, ANK1, AK1, SEC62, EPB41, H1-3, PWP1, IGF2BP3, PARP9, WNT9A, PPP2R5C, TPD52L2, CRTAP, MOGS, ACSS3, SEC61B, DRG1, SUPT16H, AGT, CKB, EFHD2, LPXN, NUP214, PSMC4, SPCS3, CA2, NASP, EEF1D, RPS3A, NAPG, HLA-B, OPA1, MAOB, RIGI, GPKOW, OLFML3, CXCL12, GIMAP8, ADSS2, CTHRC1, ERAP1, MMS19, ACTL6A, PPP1CC, AMBP, PLPP3, TWF1, CYP7B1, DDX5, LAMP2, SCAMP3, PPM1G, CD109, COPE, CTSA, AAAS, HUWE1, ITGB2, LCN2, PPIH, TXNDC17, TCERG1, SMARCA4, PYCR3, ACADS, ACAD9, EIF2B2, PSMA6, UBE2G2, MLKL, DPP9, TNFSF13, SORBS1, DMBT1, CYB5A, CNN1, FAM91A1, STXBP1, PRKCSH, KPNA1, HMBS, NRBP1, SLC25A13, LFNG, GALNT2, DNMT1, RUSF1, ALDH1A3, SSR1, EEF1B2, HSPA12B, BOP1, ACBD3, HNRNPF, RPL18A, CSTF1, HMGB2, BLVRB, NACA, ASH2L, SCRN1, EIF3D, SUB1, TAF15, GBP6, SRM, CELF1, SEC61A1, MCM3, RBM12, DNAJB1, HCCS, NPTN, PLIN2, LBR, HSPD1, DDI2, PDE12, ITGAX, FTL, PPP2R5D, PSTPIP2, EIF3B, LLGL2, EPB42, C8A, TSLIG3A, TIMP1, PAPSS2, NOC3L, WNT2, ELOB, HDHD3, MGLL, S100A10, C3, CKMT1A, SNTB2, SCYL2, TMED9, CLPTM1, MAPK13, SOAT1, EMILIN1, NDRG2, KTN1, UNC13D, LRPPRC, COL1A2, NLN, GCN1, P3H1, RAB23, MRC1, SEC23A, TUBB3, NAPSA, MCEE, ABHD11, TNS2, PPME1, PTPRF, DLG1, UBE2L6, MRPL45, PTRH2, SNRNP200, MFAP4, HTATIP2, HNRNPM, EIF5, CCDC80, ROCK2, ITGA3, ACSS2, PPIF, STOM, SERPINC1, PPP2R5A, RBM28, TGFB1I1, AQR, RPRD1B, SMARCD2, RRAS2, CTSS, CAD, NCLN, LIMS1, PODN, PRG2, DNAJC13, TACO1, TMEM87A, MMUT, PRPF19, ERH, SLC16A3, ZC3HAV1, ERO1A, KIF2A, WDR77, STK4, UCHL3, BUB3, BST2, PPL, AGPAT3, SEC24A, MRPL39, GLIPR2, LGI4, NID1, HNRNPH2, GOLGA3, BAG6, COL16A1, ANP32A, CHD4, CSK, SDF2, TRMT10C, RPL36, CRIP1, PADI4, DTX3L, RFC5, SF3B6, TFCP2, NDUFB8, SERPING1, AHCY, COL21A1, THOC2, ATAD3B, COX7C, OLFM4, C5AR1, SLC3A2, IMPDH2, RFC2, SAP18, SLC34A2, DSG2, UBE2L3, TKT, COL6A3, PCYT1A, COL1A1, COX5A, CDC5L, PRKDC, PRP4K, TFRC, CXCL17, SGPL1, GAPDH, UBE2K, RAB43, AK4, ABCB7, ITGAV, STX5, PTDSS1, MT-ND4, SON, CFB, SIGLEC1, CRYAB, FRAS1, NSUN2, P4HA1, TP53BP1, EEF1A2, BCLAF1, RASIP1, PDLIM1, GTF2I, IARS1, CRYZ, THOC3, DIP2B, RPS14, SDF2L1, PPIC, CHRDL1, PLEK, SRPRA, HSP90B1, PIGR, PCNA, PON1, AGER, SUMF2, ISG20, MYH11, NXN, EIF4A1, TMEM165, GPX7, XPO1, YTHDC1, CLPTM1L, ARHGAP25, CKAP5, RANBP3, RAB3GAP2, SMARCA5, CAVIN3, FNDC3A, SPTB, UBE2M, MYO1C, MCM5, RPL24, SARS2, EXOSC4, LGMN, NUP107, ABCF3, EPB41L5, SERPINH1, DBNL, ETF1, HSP90AB1, RPS6, EPHX1, HARS1, ACSL3, ATP2A2, TBCD, AMPD2, XPO5, APCS, COL5A3, ATG3, ATP6AP1, NID2, CALU, ADD2, DYSF, CDA, RFC4, RANBP2, DPT, LAMB3, NUDC, NOC2L, NUP205, PIGT, BLOC1S1, PARVA, TTN, A2M, HNRNPC, SF3A1, PLGRKT, TRIM29, NPNT, CPD, APOB, BCAP29, MGP, RPS2, XPOT, SLIRP, ARCN1, DSP, ITGAL, GAA, SEC11C, SFTPB, ITIH4, SMS, PXMP4, PARP14, FAP, DCN, SLC39A7, DBN1, GART, EIF3K, PYCR1, MYBBP1A, SFTPA2, PIP4K2C, VWF, NT5C2, PKP3, PTGES2, HPRT1, ABCE1, TAP2, IPO4, TMCO1, DNAJB11, PLOD3, PPIL1, RUVBL2, CPSF3, CNRIP1, SUSD2, FHL2, HSPG2, CNOT11, RPS7, LYN, HSPA13, CUL4B, MCAM, SMU1, NUP188, HNRNPDL, CYBRD1, MLEC, IGF2R, CD59, HERC1, FBLN5, TRAPPC6B, PSMD8, ALDH1A2, IPO7, GIT2, GMDS, FKBP10, FTH1, IMPDH1, GDF10, SSRP1, COL5A2, COL4A3, COX20, ATAD1, ITGA1, ARMCX3, EIF2B4, CPSF6, NFIC, VTN, MYG1, ACE, CYBC1, TSPAN8, TNS1, VAMP7, TIMM50, COL4A1, FAM3C, PLXDC2, SCN7A, NDUFB11, PRG4, BPGM, NAA15, PRPSAP2, STAG2, GOLIM4, BCAS2, BPHL, MRPS9, CMA1, SLC30A9, BCCIP, COL6A6, GFM1, TPMT, PRKAR2A, THSD4, HMCN1, GATD3, RER1, LAMB1, MCM7, KDM1A, RPS23, CHST14, BASP1, RPL3, CPSF1, MEMO1, PLCG2, BRIX1, UBE2I, PODXL, DPM3, ZNF207, TMOD1, DDX18, CLIC4, NOP58, PRKCD, GRWD1, UBTF, HNRNPA0, NAMPT, FERMT2, CTSH, AQP4, PFKP, NPEPPS, HSD17B4, MAN2A1, FUCA1, RABL3, WNT7B, RBM14, CROCC, PRXL2A, H2AC7, CRABP2, CXCL13, ARL1, DHCR7, TARS1, LIG3, ITIH5, EIF2S1, WDR43, MTA2, CD9, ITLN1, KANK3, FN3K, WDR11, GATM, RBBP7, LCP2, LAMA3, RPL34, SSR4, BGN, EMC2, NXF1, MRPS30, ISG15, ENDOD1, ARHGEF1, LDHB, DCUN1D1, EMC1, FAM114A1, BSG, FBN1, PLOD2, SART3, NDUFA5, NMI, RBM8A, HSDL2, TMED3, CPA6, G3BP1, SRSF2, MYO9B, COTL1, EIF3J, AFG3L2, PKM, MBOAT7, LTA4H, ABRAXAS2, SMARCC2, MMP12, NCBP1, MSI2, RPS9, SRP54, FEN1, MTREX, TXNRD1, C4B, RPL10A, THRAP3, METAP1, MRPL18, CBX3, UAP1, SDHC, RPL36AL, FBLL1, HIBCH, S100P, GSTM2, PABPC4, TRAM1, SEC23IP, PNPLA6, DDX39A, ELAVL1, GLUL, ASNS, IPO9, ZMPSTE24, TSG101, ERGIC2, PDCD11, MOV10, NDUFA12, MIF, CARS1, SNRPD1, PRPF38A, MCM4, PUF60, DHX36, ARSI, CCDC25, PDIA6, CIAPIN1, PRPF4, NAA50, GHITM, MMP28, EIF1AX, NDUFB5, THBS2, MYO5C, ERGIC3, EFTUD2, NOSTRIN, DDX6, CSNK2A2, CALR, OSGEP, GTPBP4, ATP2A3, PALM2AKAP2, RAP1GDS1, SSBP1, FHL1, SLC35B2, DDOST, F9, SMCHD1, PSMD3, SPCS2, NUCLEOLIN, BAX, EVPL, ZFPL1, EIF2B1, ALDH1A1, U2SURP, DDX46, GLA, TAP1, NUP210, NES, SNU13, HIP1, FKBP9, DERL1, PSMC1, HAT1, STAT2, M6PR, SCFD1, NOP10, RPSA, MCM6, BCAM, KANK2, CAV2, SCAF4, ZPR1, FARSA, DUT, PRSS23, NNMT, MYO1E, GPX3, PXDN, MYH10, SNRNP70, MCCC2, SEPTIN1, HIBADH, AUP1, ATP2B4, DES, NARS1, MRTO4, NUP35, THOC6, SHMT2, GNAQ, RPL26, SYK, HDGF, DDAH2, ANTXR1, ABI3BP, SORD, EPB41L2, CUL1, NDRG1, ADI1, SFRP2, ITGB5, RNASE4, NHERF1, ALDH18A1, ALDH1B1, SERPINA6, DAD1, SRP9, UBA6, POLR2H, PLOD1, TIMM44, AGK, MPI, TOR1AIP1, HK2, PNN, OSBP, CLIC3, SSR3, CHMP4B, RPS28, RPL28, PTPRC, PTCD3, SPTA1, PNPO, FARSB, FKBP4, CD36, SLCO2A1, ATXN2L, AHSA1, TGM2, RPLP2, LSM8, ADPGK, DTNA, GBA1, CYP27A1, TMT1A, CSE1L, ZW10, RPS5, ITCH, PELP1, RPN2, SKIC8, XRCC1, SGTA, TPPP3, SLC30A7, MYDGF, NAT1, DIAPH2, LARP1, DYNLT1, MON2, RNPS1, UTRN, XRN1, SERPINF2, SF3B2, ILKAP, SNRPA1, SYNCRIP, MMRN2, ASPSCR1, DGKA, PPP5C, CNOT1, TRAP1, TRA2B, SERPIND1, ATP13A1, ME1, GPD1, GNAI1, SPTAN1, CPSF7, USP10, TIPRL, TBL2, ANGPTL2, ALDH3B1, MDH2, HSPH1, CPA3, ARPC5L, NDUFS5, PDK1, EIF5B, IFI35, ACIN1, ADD1, ITGA2B, PELO, ME2, COL15A1, COL6A5, S100A9, BZW1, PRDX4, PRR14L, PSPH, PSMB1, OGA, CNDP2, CLPP, PPP6R3, COPB2, MAGED2, TSR1, H1-2, RPL17, LTBP2, SRP68, PEA15, SRSF7, MRPL37, PROS1, GBP5, SYMPK, P3H3, HBZ, EIF2A, PTK2B, TRIM4, ABR, NUP85, DUSP23, RBMX, PAIP1, FARP1, ADIRF, UCHL5, MYO1G, FUS, SLC44A2, SGCD, LRP1, MRPS7, DKC1, MSH6, BOLA2, RCN2, GPD2, EPX, LIMCH1, UCHL1, MTX1, APOA4, NDUFA2, LUM, TOP2B, NHP2, ATP6V0C, APOL2, EIF2B5, UGDH, FKBP2, DNAJC7, LAMC2, GBF1, XRN2, POLR2C, FGF2, PADI2, FABP4, VARS1, NDUFAB1, FUT8, PURA, PDLIM2, TBC1D23, NCKAP1L, COL6A1, ALDH2, SLC25A22, PGM5, ASS1, RFC3, FTSJ3, GPI, TMED7, STK39, PTK7, CCDC6, IDE, SUPT5H, CAPN2, USP7, SERPINB4, CD63, OAS3, MX1, CASP6, CYCS, ANP32E, PLA2G2A, PDXK, ALDH1L2, RPS21, GPD1L, CARM1, FBXO7, DNAJB4, MRPL47, COL4A2, TBL3, RRP12, DPYSL2, MYLK, P3H2, NBAS, HPGD, RRM1, PRDX2, PLCD1, COL14A1, PGAM5, SFXN1, CDK5, YES1, FKBP3, IGF2BP2, EIF6, RBM47, AGRN, PTRHD1, CSTB, RAB31, DDX27, RDX, SF3B3, GSTM3, KPNA2, RPL15, GFPT1, LDHA, GLB1, RPL38, GRPEL1, OCIAD2, VBP1, GRB2, HBD, OGT, PRPS2, CFL2, P4HB, FHOD1, NCBP2, ENO1, POLR2E, AKT2, PAFAH1B3, VAT1, RPA1, GNPNAT1, FTO, LIPA, PPP6C, C1QBP, ABHD12, TIMP3, BDH1, HSPA12A, PRPF6, MDK, MRPL46, S100A11, SERPINB5, HVCN1, TRA2A, MOXD1, HCFC1, SRPX, TMEM214, TYMP, ATP5ME, EIF4G2, PMPCB, TINAGL1, ARL2, RPS27, TP53RK, DDX3X, PSMG3, WFS1, CD81, HDHD5, NAGK, RPL35, LTBP4, APOL1, EIF3G, U2AF1, MOB3A, STOML2, SAR1B, SRSF1, AGR3, DNM1L, MCTS1, B4GALT5, ECHDC1, PTBP3, LAMA2, PITRM1, CLASP1, VDAC1, ABCA8, CAPRIN1, GMPS, FOXK1, COL6A2, STIP1, CES1, RPS12, RFTN1, HEXA, LANCL2, S100A4, RPL10, KCTD12, GOLGB1, NOP2, MRPL38, DAZAP1, LONP1, DARS1, FAF2, HSPBP1, SEC24D, PDGFB, EPHX2, DHX30, WAS, GTPBP1, DPP3, TIMM13, KCNAB2, SULT1A1, H1-5, EMILIN2, HNRNPLL, DIS3, GNG10, HNRNPH3, PPIL3, CDK1, HNRNPD, TBC1D24, PSME3, CTSB, DDX24, ILK, EML4, MYO5A, RBM4, DNAJC19, RANGAP1, COPG2, PPP1R8, MRPL24, TMEM245, PES1, AKR1C1, UBA2, ADAMTS16, WDR18, HPGDS, NDUFB3, XPNPEP1, TM9SF1, ZYX, ABCF1, TXLNA, S100A2, CHERP, TFAM, MMP14, PPP2R5E, OGN, LMO7, OGFR, AASDHPPT, MRPL1, MAPKAPK2, H3C15, RPL29, SH3PXD2B, PRX, TXN, DDB1, ABCF2, RAD50, PBXIP1, ELN, TMTC3, CPN2, HSPA9, COX5B, GPRC5A, SF3B4, TIAL1, PDCD10, SERPINA4, GLRX3, SCYL1, PPP4R1, YTHDF3, TMEM167A, SLC33A1, FAM162A, FCHO2, CSTF3, RPL7A, TNXB, GNA11, RPL13, RPS20, DCAF7, DNAJC3, UBXN1, HSPB6, PMM2, LAMB2, MYO18A, FNTA, RBM25, PSMD13, SEH1L, CYBA, SEMA4B, VAC14, PHYHD1, EHD3, UBE2J1, KRT6B, SRSF9, LRRC57, MMP23B, ACTC1, TPR, SLC16A1, RSL1D1, CD38, SEL1L, G3BP2, MICAL1, CRYM, RPS11, MX2, PRPF40A, AGPS, CASP8, SAE1, SKAP2, EIF2B3, FCN3, IFI16, CYGB, GOLM1, RAB32, F12, RMDN3, TRIM28, PPA2, NIP7, VTA1, THY1, SQSTM1, QSOX1, LETM1, AKR1B10, PHF5A, PC, CKAP4, CAVIN1, POLR2B, FKBP5, PLAA, U2AF2, DNAJA2, FBL, DAP3, SMPD4, LRRC59, LMAN2, CTTN, HNRNPUL1, PLVAP, FABP3, UBAP2L, PYCR2, CA4, SAA4, RPL23, GIMAP1, AHSG, LSP1, HDAC1, LSM1, CSDE1, SPTBN1, RGS19, EXOSC2, CSPG4, H1-10, SYNM, SNRPB2, PAK1, MAD1L1, PNP, MRPS22, ACOT7, DCK, TSFM, ITGA8, PTGDS, NEK7, SRPRB, FKBP11, SLC25A4, STRAP, NAP1L4, ALG1, SRP19, TRIM25, PTPN1, DNAJC10, NUP54, ARFGAP1, PRELP, NUP43, PPM1F, NFKB2, CAVIN2, DEF6, VAV1, TRMT112, ANXA3, CD163, TUBA1C, TMED1, ATP6V1D, USP39, AQP1, SPON1, TTLL12, SNRNP40, COMP, RALY, CERT1, UNC45A, CRTAC1, RASSF2, GOLPH3, PDLIM4, PAICS, CAV1, RPL35A, RBM26, RPL27A, NAPRT, MYO1D, NDUFA8, IL4I1, SERPINF1, NME1, LBP, LEMD3, PNPT1, PPCS, MRPS2, EHD1, SF3B1, RCC2, RSU1, HNRNPA2B1, PRMT1, MYD88, GSPT1, STT3B, EFEMP1, HCLS1, UPP1, COL4A5, NSDHL, ABCA3, PMVK, ISLR, MTCH1, LGALS3BP, RPS13, PRKG1, RPL12, TMEM33, ABRACL, SRPK1, RPS16, ALG5, KRTCAP2, B4GALT1, PRPF8, PGM2L1, NAA10, ARRB1, NHERF2, SEC16A, ASPN, AMPD3, HBB, RACK1, SNRPF, STXBP6, STRN3, REL, ATP6V1C1, THBS1, SRRT, DHX15, SEC63, CDC73, NPLOC4, GPX8, POLR2A, GRN, UBA5, STING1, LSM3, VCL, RAB18, ERLEC1, SLC7A5, SCRIB, TNC, TOMM70, PARP4, SLC27A3, EPRS1, CHMP1B, GAL3ST4, MRPL13, DDX42, TPM3, GEMIN5, S100A12, COL4A4, COG3, CCAR1, CRKL, AARS1, CCN5, GGCT, PPP3CA, SH3GL1, FNDC3B, EIF3I, RPS18, SURF4, LPP, ERMP1, RELA, SFN, TM9SF3, LUC7L2, GRK2, RPL21, SRRM1, MXRA5, ANO6, TOP2A, HEXB, RPL4, ZC3HAV1L, RNPEP, NDUFB4, PECAM1, PDS5A, DOCK8, MRPS18B, MACF1, NUP155, NUP88, LIMA1, UBE2G1, PREB, PGM3, LUC7L3, AHNAK, POLR1C, PBDC1, EIF4H, CLPB, SNTB1, RPL23A, ANKRD22, RPLP1, LGALSL, RAVER1, WDR64, SORBS3, COLGALT1, ELP1, C7, MYO1B, ITIH3, PPWD1, IL1RN, KPNA4, PLIN3, IGFBP7, GOLGA2, TNPO1, IARS2, ARHGAP4, MTHFD1, CORO7, MTHFD1L, CDH5, PPP1R12A, NAT10, SERPINB6, SEMA3B, TOP1, SKP1, TMEM258, CASP3, NUP160, PRTN3, STT3A, DDX23, FLNC, PSMA5, ITGAM, IVD, CBFB, GALNT7, CUL2, TMX2, NOL11, VWA5A, YKT6, TOR1AIP2, SNAP23, NUDCD1, PMPCA, RPS25, MTOR, CUL4A, COL18A1, CLIC5, UACA, HRG, HDAC2, EGFR, UMPS, VWA1, MUC5B, ATXN10, EIF2S2, EIF4A3, OAS2, PSMD14, SEPTIN11, HDDC3, ENO2, HSPA4, RAP1A, PRKCI, MTARC2, SEC24C, RAB3GAP1, ASAH1, SNRPD2, FPR1, MME, RPS8, PRPF31, ATIC, RPS29, RPS17, CEBPZ, EMC4, DDX21, DPM1, PFAS, ITPA, PPP6R1, CSTF2, DSC2, RAE1, DNASE1L3, EEF1G, AP3M1, MRPL48, ATP6AP2, LMAN1, HGH1, EXOSC10, HM13, RPS24, CSRP1, SCO1, PLAC9, SEC23B, HBG1, SFPQ, MAPRE1, ISYNA1, WRNIP1, AOC3, PRMT5, FCER1G, HNRNPA3, GNPDA1, MAGT1, CHORDC1, DPYD, ARFGEF1, DAG1, P4HA2, PARVG, CCDC47, ABCC1, EVL, LMCD1, SRP72, YBX1, DTYMK, B2M, IRF9, SOD3, BZW2, TOMM40, RNF213, PARP1, PSIP1, ESRP1, RRAS, PKP1, CTSC, DNAJA1, GALNT3, NDUFS8, SELENBP1, NTPCR, SPCS1, TXNDC12, THOC1, GAR1, GLG1, AIFM1, CYP51A1, ALDH3A2, TIA1, PAPSS1, GGCX, WDR3, SEC11A, MCM2, RPS15A, SNRPD3, FSCN1, NOC4L, CLIC2, TOMM22, MATN2, GYS1, FMNL1, NPC2, HNRNPU, SLC4A1, EEF2, CISD2, INPP5D, TPI1, PRPSAP1, SLC25A10, TIGAR, CELF2, NUP133, ANG, AIMP2, ADAR, CTNNBL1, ARFGAP3, PABPN1, PCDH1, MRPL3, TJP2, EDC4, HMOX2, SPARC, RCC1, TBC1D15, LSM6, SFTPC

Column: DataSheet_6.xlsx-Supplementary_Data_6-Supplementary_Data_6_MS_quantification_of_hydroxylated_proline-_and_lysine-containing_peptides
Caption: Click here for additional data file
Genes (31): COL8A1, COL1A2, COL21A1, COL18A1, COL14A1, COL6A6, COL1A1, COL16A1, COL3A1, COL5A1, COL4A1, LMAN1, ELN, ETF1, EFEMP1, COL6A2, KRT1, EMILIN1, SERPINH1, TUBB, COL4A3, COL5A3, ACTB, HBB, COL5A2, FBN1, COL6A1, SFTPA2, COL4A2, COL6A3, COL4A4

Column: DataSheet_6.xlsx-Supplementary_Data_6-Unnamed_1
Caption: Click here for additional data file
Genes (27): COL18A1, KRT1, ETF1, COL16A1, COL6A3, LMAN1, COL6A2, COL14A1, COL5A2, EFEMP1, COL6A1, COL4A1, FBN1, COL21A1, COL4A2, COL4A3, COL3A1, COL5A1, ELN, COL1A1, COL8A1, EMILIN1, SERPINH1, COL1A2, COL5A3, COL6A6, COL4A4

Column: DataSheet_4.xlsx-Supplementary_Data_4-Supplementary_Data_4_Differentially_expressed_matrisome_proteins_in_tumour_versus_non-tumour_tissue_samples
Caption: Click here for additional data file
Genes (158): LGALSL, MMRN2, S100A10, CTSA, VWA1, SERPINA6, COL18A1, LAMC2, S100P, TIMP3, S100A4, FRAS1, ITIH5, WNT7B, LAMB2, SEMA4B, BGN, PLOD1, P4HA2, PLOD2, PLOD3, CXCL13, COL8A1, NID2, ITIH3, CTSS, MMP2, F9, SERPINC1, CTSH, EMILIN1, COL5A3, TGM2, CXCL12, COL15A1, S100A12, MDK, SERPINA4, TIMP1, COL6A1, S100A11, MFAP4, P3H1, P4HA1, SERPINB6, THBS1, VWF, MMP28, CTSC, HMCN1, COL4A3, ANGPTL2, THBS2, ITIH4, LAMB1, AGT, IL1RN, MUC5B, CTHRC1, MMP12, EFEMP1, LAMC1, COL6A2, SERPINB5, COL5A2, FBN1, WNT2, CTSB, TNXB, WNT11, CPN2, SFTPC, PXDN, VWA5A, S100A2, OGN, WNT9A, HSPG2, S100A9, PLXDC2, DPT, P3H2, COMP, SRPX, MXRA5, FGF2, COL6A5, COL1A2, LAMA2, MGP, LMAN1, COL4A1, NID1, COL4A2, LAMA5, LTBP4, SFTPB, ELN, SERPINF1, COL6A6, CHRDL1, A2M, SERPINF2, COL21A1, PRELP, SBSPON, AGRN, TNC, SERPINH1, COL4A5, THSD4, CCN5, LAMB3, SLPI, ITLN1, LTBP2, NPNT, LAMA3, EMILIN2, ABI3BP, COL16A1, P3H3, HRG, FBLN5, DMBT1, SERPIND1, AMBP, IGFBP7, VTN, COL4A4, PODN, PDGFB, DCN, CSPG4, TINAGL1, PRG2, LUM, F12, CSTB, ANG, SFRP2, COL1A1, ANXA3, ADAMTS16, HCFC1, PRG4, SERPINB4, COL14A1, CD109, GDF10, LAMA4, SPON1, SPARC, MATN2, SERPING1, FCN3, MFAP5, COL6A3
